Paper: PMC8933558
Source: Rummagene, which extracts columns of genes from supplementary tables. Genes are given as human symbols even where the study used another organism, and not in the table's order.

Column: 41598_2022_8210_MOESM3_ESM.xlsx-S2_-_DGE_list-Supplementary_Table_S2_List_of_up-_and_downregulated_genes
Caption: molecular subtypes in SCAN-B we did not find significant differences in TCGA (Supplementary Table **S1**)  Supplementary Information 3
Genes (201): ACOXL, ADAMDEC1, ADGRG5, ADH1B, ADH1C, ADIPOQ, ALDH1L1, AMPD1, AQP7, BANK1, BLK, BTLA, C11orf21, C16orf54, C7, CA4, CARMIL2, CCL19, CCL21, CCR2, CCR6, CCR7, CD19, CD1B, CD1C, CD2, CD22, CD247, CD27, CD300LG, CD38, CD3D, CD3E, CD3G, CD40LG, CD5, CD79A, CD79B, CD8A, CD8B, CD96, CFP, CHRDL1, CIBAR2, CIDEA, CIDEC, CLEC10A, CLEC17A, CLEC4C, CNR2, CPNE5, CR2, CTLA4, CXCL13, CXCL9, CXCR3, CXCR6, DERL3, DNASE1L3, EOMES, FABP4, FCER2, FCMR, FCRL1, FCRL2, FCRL3, FCRL5, FCRLA, FDCSP, GCSAM, GFI1, GIMAP1, GNLY, GP1BA, GPD1, GPR15, GPR171, GPR174, GPR18, GPR55, GTSF1, GZMA, GZMB, GZMK, GZMM, HSH2D, ICOS, IDO1, IFNG, IGLL1, IGLL5, IKZF3, IRF4, ITK, JCHAIN, JSRP1, KCNA3, KCNIP2, KCNN3, KIF19, KLRB1, KLRC1, KLRC4, KLRK1, LAX1, LEP, LGALS2, LTA, LTB, LY9, MAL, MAP4K1, MEI1, MIXL1, MS4A1, MZB1, NCR1, NCR3, NIBAN3, NKG7, NLRC3, NUGGC, P2RX1, P2RX5, P2RY10, PARP15, PATL2, PAX5, PDCD1, PI16, PIM2, PLA2G2D, PLAC8, PLIN1, PLIN4, PNOC, POU2AF1, PPP1R16B, PRKCB, PTGDS, PTPRCAP, PYHIN1, RBP4, RERGL, RGL4, RIPOR2, S1PR4, SAA2, SAMD3, SCARA5, SCML4, SELL, SELP, SH2D1A, SHISAL2A, SIRPG, SIT1, SLAMF1, SLAMF6, SLAMF7, SLC19A3, SP140, SPIB, STAP1, STAT4, TBC1D10C, TBX21, TCL1A, TENT5C, TESPA1, TF, THEMIS, TIFAB, TIGIT, TIMD4, TLR10, TLR9, TMEM132C, TMEM156, TMIGD2, TNFRSF13B, TNFRSF13C, TNFRSF17, TRARG1, TRAT1, TREML2, TSHR, TSPAN32, TXK, UBASH3A, UBD, VEGFD, VPREB3, XCL1, XCL2, XCR1, ZAP70, ZBED2, ZBP1, ZBTB32, ZNF831

Column: 41598_2022_8210_MOESM3_ESM.xlsx-S2_-_DGE_list-Unnamed_3
Caption: molecular subtypes in SCAN-B we did not find significant differences in TCGA (Supplementary Table **S1**)  Supplementary Information 3
Genes (25): ACSM1, AKR1B15, BMPR1B, CA9, CAPN13, CASP14, COL10A1, COL11A1, EEF1A2, ENPP3, FIBCD1, GRP, HPD, IBSP, MMP13, MS4A15, PGC, PNLIPRP3, PPEF1, SULT1C3, SYT13, TMEM45B, TMPRSS6, UGT2B11, UGT2B28
